Paper: PMC10594411
Source: Rummagene, which extracts columns of genes from supplementary tables. Genes are given as human symbols even where the study used another organism, and not in the table's order.

Column: v319.xml-Table_4-Gene
Genes (5): DOCK10, PON3, TIMM10, TNS2, YME1L1
